Gene lists read by software from the paper's tables and supplementary files (Rummagene). Names were converted to human gene symbols, whatever the organism studied; row order is not kept.

Genes (21): CCNO, CCP110, CXCL10, DNAAF5, DNAH5, DNAI1, FOXJ1, IFNB1, IFNL2, KRT5, MCIDAS, MUC5AC, MUC5B, OFD1, PGK1, RPL13A, RSAD2, RSPH4A, TJP1, TLR3, TUBB
Column: Data_Sheet_1.docx-1-Genes
Caption: experiment or RPL13A [Poly(I:C) stimulation], respectively. Details of primer sequences could be found in **Supplementary Table S2**  Primer sequences used in RT-qPCR  Click here for additional data file

Paper: PMC7779769
